Paper: PMC6739404
Source: Rummagene, which extracts columns of genes from supplementary tables. Genes are given as human symbols even where the study used another organism, and not in the table's order.

Column: 41467_2019_12145_MOESM4_ESM.xlsx-Figure_S5a-Unnamed_0
Caption: be obtained from the corresponding author upon reasonable request. The source data underlying Figs. **1**  Source Data
Genes (9): ZBTB2, FBXO22, RNF13, PEX2, KCTD4, RNF111, RNF5, KCTD10, RING1

Column: 41467_2019_12145_MOESM4_ESM.xlsx-Figure_S5b-Unnamed_0
Caption: be obtained from the corresponding author upon reasonable request. The source data underlying Figs. **1**  Source Data
Genes (10): KCTD10, RNF5, KLHL12, KCTD4, RNF41, PEX2, HERC4, ZBTB2, RNF13, FBXO22
